Paper: PMC11997109
Gene lists read by software from the paper's tables and supplementary files (Rummagene). Names were converted to human gene symbols, whatever the organism studied; row order is not kept.

Column: 41598_2025_Article_96828.nxml-Table_2-Evaluation_indicators
Genes (10): C3, C7, SUPT20H, PLAC8, C5, C12orf57, C4A, C6, C2, C9
